Paper: PMC4331157
Gene lists read by software from the paper's tables and supplementary files (Rummagene). Names were converted to human gene symbols, whatever the organism studied; row order is not kept.

Column: BMRI2015-635748.nxml--Gene_symbol
Caption: the most highly overexpressed gene with over 15-fold overexpression in MPM compared to BAPE (**Table 5**)  Overexpressed genes that are also targeted by downregulated microRNAs in pathways from Table 4miR-19a P = 0.021METWNT3HDAC4CDK6RXRATBL1XR1EIF2C2MTMR4CCNE2COL12A1SMARCA2EIF2C1SEMA4FRAF1TFDP2
Genes (13): FGD6, FGF18, FGF9, GPR37, LIMCH1, NANOS1, OSMR, PLLP, PTPRF, SLC22A5, TGFB2, WNT3, WWC1

Column: BMRI2015-635748.nxml--Unnamed_0
Genes (15): AGO1, AGO2, CCNE2, CDK6, COL12A1, HDAC4, MET, MTMR4, RAF1, RXRA, SEMA4F, SMARCA2, TBL1XR1, TFDP2, WNT3

Column: 635748.f1.xlsx-final_Figure-Unnamed_0; 635748.f1.xlsx-final_Figure-Unnamed_8
Caption: Selected pathways by an integrated analyses of mRNA and miRNA data. Over-expressed genes and targets of under-expressed miRNA in mesothelioma are shown in blue and yellow shading, respectively. Genes in green shading were over-expressed and also targets of under-expressed miRNA. These included a number of prominent cancer genes such as MET and CCNE2
Genes (216): ABLIM2, ACP1, ACTN1, ADAM10, ADAM12, AKT3, APH1A, ARHGEF12, ARNT, ARNT2, AXIN2, BAD, BAIAP2, BCR, BMP4, BRCA1, CCDC6, CCND1, CCNE2, CCNT1, CCNT2, CDC42, CDC6, CDK6, CDK9, CDKN2C, CES2, CFL2, CGN, COL11A1, COL12A1, COL15A1, COL16A1, COL1A1, COL2A1, COL3A1, COL4A1, COL4A2, COL4A3, COL4A4, COL4A5, COL5A2, COL6A1, COL6A3, COL7A1, COL8A2, COL9A1, COL9A3, CSF1R, CSNK2A2, CTNND1, DHFR, DLL1, DNER, DPYSL5, DVL3, E2F3, E2F5, E2F7, EFNA1, EFNA4, EFNA5, EFNB2, EGFR, EP300, EPHA3, EPHA4, EPHA5, EPHB2, EPHB3, EPS15, FBXW7, FER, FGF13, FGF18, FGF9, FGFR1, FN1, FOS, FZD1, FZD2, FZD6, FZD8, GATA3, GLI2, GNAI1, HBP1, HGF, IGF1, IGF1R, IKBKB, INSR, IQGAP1, ITGA6, ITGB1, JAG1, KIT, KITLG, LAMA5, LAMC1, LEF1, MAP2K1, MAP3K7, MAPK1, MEN1, MET, MFAP2, MIB1, MMP2, MSH2, MSH6, MTMR4, MYBL2, MYCBP, NCOA4, NCOR2, NCSTN, NECTIN3, NFAT5, NFATC4, NLK, NOTCH1, NOTCH2, PAK6, PARD3, PAX8, PDGFB, PDGFRA, PDGFRB, PIAS1, PIAS2, PIAS4, PIK3CA, PIK3R1, PIK3R3, PLXNC1, POLA1, PPARD, PPP1CC, PRKCA, PRMT5, PSENEN, PTCH1, PTEN, PTK2B, PTPRF, PTPRM, PXN, RAF1, RALGDS, RARA, RARB, RASA1, RASSF1, RBBP4, RBBP8, RET, RHOD, RND1, ROBO2, RPS6KB1, RXRA, RYBP, SDC1, SEMA3C, SEMA3F, SEMA4B, SEMA4C, SEMA4F, SEMA4G, SEMA5A, SEMA5B, SEMA6A, SEMA6D, SERPINE1, SIRT1, SKI, SKP2, SMAD2, SMAD7, SMARCA2, SMURF2, SOS1, SP1, SPEN, SPP1, SRGAP2, SRGAP3, SSX2IP, STAT1, STAT3, STAT5B, STK36, TCF7L1, TFDP2, TGFB2, TGFBR2, TGIF1, TGIF2, TPR, TRAF4, TRIM33, UCHL5, USP9X, VAV3, VCL, VTN, WASF1, WNT1, WNT16, WNT2B, WNT3, WNT5B, YY1, ZBTB16, ZFYVE9
